Gene lists read by software from the paper's tables and supplementary files (Rummagene). Names were converted to human gene symbols, whatever the organism studied; row order is not kept.

Genes (5): CD34 CD3D EPCAM FN1 MS4A1
Column: 12276_2024_1354_MOESM2_ESM.xlsx-SYN21041850_lung-Unnamed_5

Genes (8): ACTA2 CD3D FCGR1A FN1 KIT MS4A1 TEK TNFRSF17
Column: 12276_2024_1354_MOESM2_ESM.xlsx-GSE178341_colon-Unnamed_5

Genes (8): CD34 CD3D CD68 FN1 HBA1 KRT1 MLANA RGS5
Column: 12276_2024_1354_MOESM2_ESM.xlsx-GSE130973_skin-Unnamed_5

Genes (6): ACTA2 CD34 CD3D CD68 MS4A1 TNFRSF17
Column: 12276_2024_1354_MOESM2_ESM.xlsx-GSE149614_liver-Unnamed_5

Paper: PMC11671602
